Paper: PMC11743767
Source: Rummagene, which extracts columns of genes from supplementary tables. Genes are given as human symbols even where the study used another organism, and not in the table's order.

Column: 42003_2025_7530_MOESM1_ESM.pdf-17-Gene
Genes (23): NOP53, ARHGAP15, SPPL2A, MEF2A, DPYD, EEF1B2, PARP9, NLRC5, NACA, STAT1, RACK1, EPSTI1, GBP5, GBP2, TPT1, PTMA, EEF1D, FAU, UBA52, EEF1A1, TOMM7, SP100, GBP4

Column: 42003_2025_7530_MOESM1_ESM.pdf-17-Gene_1
Genes (24): MAPK8, CHST11, PPP1R16B, IFI16, PICALM, CEMIP2, HECTD4, DIS3, DNAJC1, CDC14A, MAP3K4, SEC13, CD226, SLC38A1, UTRN, MAP3K1, TMEM161B, MAN2A1, RNF185, STAU1, GPRIN3, PTBP2, TXNIP, BTF3

Column: 42003_2025_7530_MOESM1_ESM.pdf-17-Gene_2
Genes (25): CYP20A1, RBM33, APOL3, MECP2, NCOA2, CTSH, ACTN4, PSME4, PPP4R3B, ATOSA, BRAF, PTPRC, GNAI3, JADE2, CAMK4, NCSTN, WBP11, TRIM23, XRN1, ATP6V1H, CAPZA2, XAF1, PARP12, ARHGAP25, DDHD1

Column: 42003_2025_7530_MOESM1_ESM.pdf-17-Gene_3
Genes (25): DYNC1LI2, SLC4A7, CDYL, LATS1, KYAT3, PRKDC, APOL6, ZFC3H1, HEXA, VWA8, SNRNP40, MED13, TBC1D14, CAAP1, PHF21A, GPCPD1, ATP2B1, SNIP1, NIBAN1, ATXN1, DISC1, EIF1, ZFP91, ABHD13, ELL2

Column: 42003_2025_7530_MOESM1_ESM.pdf-18-DNAJC3
Genes (24): EEF1G, TRIM38, SIN3B, ULK4, RAB8B, SREK1, LPP, BTG1, PFDN5, SPIDR, USP15, RNPC3, FTL, TUBA1B, PCNX1, ZFAND3, SUCLA2, CDC42SE2, EIF3K, PDIK1L, SYNE2, YTHDF3, AKT3, FRS2

Column: 42003_2025_7530_MOESM1_ESM.pdf-18-WDR48
Genes (24): GTF2I, MOB1A, ADD1, H1-4, ABCC1, COXFA4, ZEB1, SKAP1, MLLT10, COPS2, CNOT6L, SOS1, EEF2, CAPN2, MBD5, UQCRC2, PREX1, EXOC2, CDC123, RAPGEF1, ANKRD44, TUT7, TXNDC11, BMAL1

Column: 42003_2025_7530_MOESM1_ESM.pdf-18-WDFY1
Genes (22): THUMPD2, CGAS, FAR1, DOCK10, NSMCE4A, TRPM7, CDV3, IGF2R, AP3D1, RAD54L2, RNF10, PLCL2, SHPRH, PBX4, ERP44, RASA3, ARHGAP17, PIGG, BMS1, COMMD6, CENATAC, ACAP2

Column: 42003_2025_7530_MOESM1_ESM.pdf-18-HDAC5
Genes (23): USP48, ECD, STAT2, LRRC37B, HIP1R, PSMD12, DLG1, HLTF, SERTAD2, EIF2AK2, OSBPL9, SENP7, SLCO3A1, AGTPBP1, ELMO1, SPEF2, HELB, ATP6V0D1, MIF, OTULINL, FAM91A1, ANKRD28, TET2

Column: 42003_2025_7530_MOESM1_ESM.pdf-19-Gene
Genes (25): S100A11, SAMD9L, IFI44L, ISG15, GBP2, XAF1, GBP4, PSME1, TAP1, OAS1, SYNE2, PSME2, LY6E, APOL6, MT2A, STAT1, GBP1, EIF2AK2, PARP9, MYO1F, IRF1, EPSTI1, PSMB9, DDX60, UBE2L6

Column: 42003_2025_7530_MOESM1_ESM.pdf-19-Gene_1
Genes (24): CLIC1, SQOR, OTUD4, RIGI, DTX3L, STAT2, LGALS1, BTG1, TRADD, TYMP, S100A4, EEF1A1, ADGRE5, MX2, HEATR1, HOPX, TRANK1, EEF1D, PSENEN, YWHAZ, S100A10, ANXA1, TRAFD1, APOL3

Column: 42003_2025_7530_MOESM1_ESM.pdf-19-Gene_2
Genes (25): PTGER4, EMP3, PSMA3, SP100, IFI44, RACK1, LMO4, SHOC2, UBA52, GBP3, CPNE1, SAMHD1, CHMP5, BACC1, ACTN4, DPP4, SETX, TRIM21, IRF9, FAU, EFTUD2, VIM, ERVK3-1, MOB1A, PARP14

Column: 42003_2025_7530_MOESM1_ESM.pdf-19-Gene_3
Genes (24): SMDT1, SH3GLB1, EEF1G, PDCD5, MYD88, CARD16, KGD4, EIF3J, TNIP2, CERS2, MAPKAPK5, AFF1, TMEM179B, OGFR, EFR3A, MRPS22, TPGS2, PHF11, BTN3A2, USP48, FOSB, DOCK10, SLF2, GLUL

Column: 42003_2025_7530_MOESM1_ESM.pdf-20-GBP5
Genes (24): MX1, CASP4, CRIP1, PSMB8, EEF1B2, CD74, TNFSF10, PARP11, IL32, HELZ2, UBE2K, CALM1, CD99, CAST, CD3E, CMTM6, IFI35, NLRC5, IFIH1, PRDM1, SARAF, TPM3, ITGB1, RNF213

Column: 42003_2025_7530_MOESM1_ESM.pdf-20-GLS
Genes (24): SH3BP5, RCBTB2, SPTAN1, LCP1, TMSB10, CHST12, CRYBG1, AHR, SP140, FLNA, FIBP, CTSA, NBR1, SOS1, TRIM22, B2M, AIDA, SAT1, NIBAN1, NACA, CXCR3, PITPNB, ADAM19, ANXA2

Column: 42003_2025_7530_MOESM1_ESM.pdf-20-OAS2
Genes (23): GATA3, CYSLTR1, LAP3, PHPT1, IL10RA, SMIM14, DBNL, TOPBP1, GSTK1, SPAG9, IRF7, HSDL2, AHNAK, DYNC1H1, CTSS, GZMA, NPDC1, TPT1, ACTR3, FUT7, PRKCQ, VMP1, HERPUD1

Column: 42003_2025_7530_MOESM1_ESM.pdf-20-RAPGEF1
Genes (23): NDUFS1, ANXA5, NUCLEOLIN, SNUPN, ADSS2, RIOK3, OXSR1, DARS1, H1-4, SH3BGRL3, OPTN, TRIM69, NABP1, PRR14L, HERC5, SLFN5, CD7, RNF4, PSMD2, ILF3, EIF3A, HLA-A, DESI2

Column: 42003_2025_7530_MOESM1_ESM.pdf-21-Gene
Genes (25): TNFSF10, GBP5, PSME2, GBP2, BTG1, STAT1, UBE2L6, SYNE2, NLRC5, GBP4, EPSTI1, DTX3L, PARP9, PSMB9, PSME1, SAMD9L, GBP1, IRF1, ITGB1, MX1, PARP14, B2M, TAP1, IFI44L, TRIM22

Column: 42003_2025_7530_MOESM1_ESM.pdf-21-Gene_1
Genes (23): FUT7, CALCOCO2, PSMB8, MYO1F, ZCCHC2, GLIPR1, KLF6, RACK1, OAS1, HELZ2, GZMA, NACA, SP140, PIK3IP1, IRF9, NIBAN1, TPT1, IFI44, SP100, EEF1G, IFI6, TYMP, TMSB10

Column: 42003_2025_7530_MOESM1_ESM.pdf-21-Gene_2
Genes (25): MAP4, PRDM1, EHD4, IFI16, LGALS3, MAP3K1, SELL, TAPBP, LGALS1, OAS2, LCP1, DDX60L, TNFRSF4, SETX, ODF2L, ARPC3, OPTN, USP46, MX2, APOL2, PREX1, MDFIC, HAPLN3, CISH, PSMA6

Column: 42003_2025_7530_MOESM1_ESM.pdf-21-Gene_3
Genes (25): CD3G, PTBP3, LAP3, CDC123, PLAAT4, CLIC1, SLCO3A1, TRADD, GNB1, SEC61B, SLC2A3, IFITM1, HOPX, IL2RG, C12orf75, ERVK3-1, C1GALT1, GATA3, LPGAT1, PARP4, REEP5, TCF7, HMGN4, KDSR, ISG20

Column: 42003_2025_7530_MOESM1_ESM.pdf-22-LY6E
Genes (23): ANXA1, HERC5, S100A11, IL32, APOL6, SH3BGRL3, RNF213, TRANK1, TPM3, SH3BP5, MT2A, EIF2AK2, AHNAK, SARAF, TRIM69, IFI35, APOBEC3G, XAF1, STAT2, S100A4, PHACTR2, EEF1B2, ISG15

Column: 42003_2025_7530_MOESM1_ESM.pdf-22-CASP1
Genes (24): CRIP1, MYL12A, ADAR, ACTN4, CAST, MAF, ZBP1, PARP8, FAU, YWHAH, ANXA2, SAMD9, S100A10, HLA-C, CIRBP, HLA-B, SLFN5, NICOL1, C12orf57, MFHAS1, SAMHD1, ADAM19, ZNF267, IFIH1

Column: 42003_2025_7530_MOESM1_ESM.pdf-22-PDIA3
Genes (23): PFN1, LDHA, GTF2E2, TXN, CD99, MYO1G, GSTK1, GPR155, LRP10, CPQ, IFITM2, N4BP1, AHR, CCR7, SQOR, PTPN11, HLA-E, FTL, ACTR3, ID2, APOBEC3C, CCDC107, ARPC5L

Column: 42003_2025_7530_MOESM1_ESM.pdf-22-CAPN1
Genes (24): CALM1, SRGN, PANK2, IRF7, RNF214, EIF4EBP2, CD7, COTL1, RAB27A, TLN1, OGDH, MRPS27, ALOX5AP, SELENOS, MACF1, DDX60, RGS10, PFDN5, SRSF5, GART, PHF11, YWHAZ, NPM1, EIF4E3

Column: 42003_2025_7530_MOESM1_ESM.pdf-24-Gene
Genes (22): TCF7, HLA-DPB1, NOSIP, HPGD, GIMAP7, CCR4, TRAT1, ITM2B, MDFIC, IKZF2, CD48, CTLA4, RTKN2, IL7R, HLA-DRB1, PDCD4, JPT1, FOXP3, HINT1, ANXA1, IL2RA, CCR10

Column: 42003_2025_7530_MOESM1_ESM.pdf-24-Gene_1
Genes (22): PIK3IP1, CCSER2, CD226, DYNLL1, DOK2, UQCRB, OXNAD1, PLAC8, SOS1, CD79B, ZC2HC1A, COQ10B, RBMS1, CTSW, CDKN2AIP, CSNK1G2, ARPC1B, PLAAT4, TESPA1, NPM1, GIMAP4, TOMM7

Column: 42003_2025_7530_MOESM1_ESM.pdf-24-Gene_2
Genes (22): SSR3, ACSL6, COX4I1, TTN, PIM1, LGALS3, FYB1, TNFRSF1B, NCOA7, BCAS2, GPR171, GPSM3, IFI44, AKT3, PLP2, TIGIT, EIF3E, ACTR3, LYSMD2, ID2, RGS19, VPS26C

Column: 42003_2025_7530_MOESM1_ESM.pdf-24-Gene_3
Genes (18): PARP14, TRABD2A, TRADD, CNOT2, HIPK2, NIBAN1, TMEM71, LST1, PRMT2, LRRN3, MAML2, JUNB, ARHGAP5, SOCS3, KLRB1, CD74, APPL1, LMO4

Column: 42003_2025_7530_MOESM1_ESM.pdf-25-HLA-DPA1
Genes (23): GIMAP8, HOPX, FXYD5, PTGER2, ANK3, FKBP5, CORO1A, MYBL1, LIMA1, SSR2, GIMAP5, TNFAIP8, RIPOR2, IL6ST, TIMP1, MAP3K1, SLC40A1, INPP4B, SERINC5, ZFP36L2, NFKBIA, LPIN2, EEF2

Column: 42003_2025_7530_MOESM1_ESM.pdf-25-CAMK4
Genes (23): CCL5, ERN1, GIMAP1, CDC14A, SATB1, MAL, PABPC1, SCML4, SERP1, TC2N, PNRC1, CD40LG, CDK6, CRBN, CD69, UBQLN2, PASK, TGFBR2, NOP53, LAIR2, TRIM44, AP3M2, KLF2

Column: 42003_2025_7530_MOESM1_ESM.pdf-25-RNASEH2B
Genes (22): MCUB, NCBP2AS2, MID1IP1, HLA-DRA, TAGAP, CST7, PRKD3, IFI44L, CANX, PARP8, C12orf75, SORL1, CD96, SEMA4D, DPP4, IFITM2, KLRG1, CHD7, XBP1, NT5C, OAS1, EAPP
